Paper: PMC10121712 (part 2 of 38)
Source: Rummagene, which extracts columns of genes from supplementary tables. Genes are given as human symbols even where the study used another organism, and not in the table's order.

Column: 41467_2023_37437_MOESM13_ESM.xlsx-c_Astrocytes_ADADvsCO-Unnamed_0; 41467_2023_37437_MOESM13_ESM.xlsx-c_Astrocytes_ADADvsCO-gene
Caption: each cell type. Conversely, TREM2 samples have more overexpressed than underexpressed genes (Supplementary Datasets **10**)  Supplementary Dataset 10
Genes (1910): AADAT AAGAB AASDH AASS ABCA12 ABCA8 ABCB9 ABCC11 ABHD1 ABHD13 ABHD14B ABHD18 ABHD8 ABRAXAS1 ACADSB ACCS ACO1 ACO2 ACOX1 ACP2 ACSM3 ACSM5 ACSS1 ACTR3B ACTR5 ADA2 ADAM28 ADAMTS12 ADAMTS18 ADAP1 ADCY5 ADGRE5 ADGRG2 ADHFE1 ADK ADPGK AFF1 AFG3L2 AGA AGAP4 AGAP5 AGAP6 AGAP9 AGBL4 AGO1 AGO4 AHCYL1 AHNAK2 AHSA1 AIFM3 AJAP1 AJM1 AK3 AK8 AKAP17A AKAP8 ALDH6A1 ALG11 ALG6 ALG9 ALKBH1 ALKBH2 ALS2CL AMDHD2 AMOTL2 AMY2B AMZ2 ANAPC16 ANAPC2 ANGEL1 ANK2 ANKDD1A ANKFN1 ANKMY1 ANKRD13A ANKRD13C ANKRD2 ANKRD36 ANKRD36B ANKRD54 ANKRD65 ANKRD9 ANKZF1 ANLN ANP32E ANXA4 ANXA7 AP1B1 AP2A1 AP4M1 APBB3 APEH APH1A APH1B APMAP APPL1 AR ARAF ARAP2 ARFGEF2 ARHGAP12 ARHGAP33 ARHGAP35 ARID3B ARID5B ARIH2 ARL13B ARL3 ARL8A ARL9 ARMC1 ARMC2 ARMCX3 ARMCX4 ARMH1 ARNT ARRDC1 ARSD ARSG ASAH1 ASH2L ASMTL ASTE1 ASTN2 ATAD2 ATAD3C ATAD5 ATF6B ATG10 ATG13 ATG2A ATL2 ATP2B4 ATP5F1E ATP6V0E2 ATP6V1D ATRIP ATXN3 AVPI1 AXDND1 AXIN2 B3GALNT2 B4GALT4 BAD BAG2 BAG3 BAIAP2 BAIAP3 BANP BAZ1B BBOF1 BBS4 BBS7 BCAR1 BCL2L14 BCLAF3 BCO1 BDH1 BEAN1 BEST3 BHLHE40 BICRAL BIN1 BIRC6 BLID BLMH BMAL1 BMP2K BOK BRAP BRD3 BRMS1 BTF3L4 BTG2 BUD13 C10orf143 C11orf65 C12orf42 C12orf43 C16orf95 C16orf96 C17orf100 C17orf67 C19orf18 C19orf44 C1QTNF4 C1QTNF7 C1orf174 C1orf35 C1orf54 C1orf56 C2 C22orf23 C2orf76 C2orf92 C4orf46 C5 C8orf76 C9orf153 C9orf85 CA2 CA5B CAAP1 CACNA1H CACNB1 CAD CADM4 CALM1 CAMK2D CAMK2N1 CAMLG CAP2 CAPN1 CAPN10 CAPZA1 CARF CASS4 CASTOR1 CATSPERE CBR3 CBS CBY1 CBY3 CC2D2B CCAR1 CCAR2 CCDC102A CCDC102B CCDC106 CCDC117 CCDC14 CCDC15 CCDC150 CCDC163 CCDC170 CCDC191 CCDC192 CCDC24 CCDC3 CCDC47 CCDC6 CCER2 CCM2 CCN2 CCNB3 CCNDBP1 CCNJ CCNY CCNYL1 CCS CCT4 CCT6B CCZ1B CD22 CD46 CDC37 CDC42 CDC42EP4 CDC5L CDH19 CDH23 CDH3 CDK7 CDK9 CDKL1 CDNF CEACAM1 CEBPG CEND1 CENPI CEP164 CEP192 CEP43 CEP57 CEP76 CFAP119 CFAP161 CFAP221 CFAP36 CFAP410 CFAP70 CFAP92 CFLAR CFTR CGRRF1 CHAF1A CHKB CHMP6 CHORDC1 CHP1 CHRNA10 CHRNA6 CHST10 CHST15 CIAO2A CIAPIN1 CINP CIRBP CKMT1B CLASP2 CLC CLDN4 CLDN9 CLEC12A CLIC5 CLPX CLTA CLTCL1 CLYBL CMC2 CMTM5 CMTR1 CNBD2 CNGA4 CNIH3 CNN3 CNNM4 CNOT10 CNOT6 CNPY1 CNTN6 COL16A1 COL25A1 COL27A1 COL4A5 COL5A2 COL8A1 COLGALT2 COLQ COPG1 COPG2 COPS3 COQ10A COQ10B COQ4 COX15 COX19 COX7A2L CPHXL CPLANE1 CPNE4 CPPED1 CPS1 CPSF7 CRB1 CREB5 CREBL2 CREBZF CRIPT CRLF1 CRLF3 CRLS1 CRY2 CRYAB CRYL1 CSE1L CSF1 CSGALNACT1 CSMD2 CSNK1E CTBP2 CTDSPL2 CTNNBIP1 CTNND1 CTSO CUL4B CUL5 CWC25 CWF19L1 CYB5D2 CYFIP1 CYP2E1 CYP39A1 CYP3A43 D2HGDH DAAM1 DBF4B DBR1 DCAF15 DCAF8 DCBLD1 DCP2 DCPS DCT DCUN1D2 DDB1 DDHD1 DDHD2 DDI2 DDN DDR2 DDX24 DDX25 DDX42 DDX50 DDX55 DDX6 DENND10 DENND2B DENND4C DENND6A DERA DET1 DGCR8 DGKA DHFR DHODH DHRS1 DHTKD1 DHX32 DHX57 DIPK1B DIPK1C DIPK2A DIRAS3 DIS3 DISC1 DIXDC1 DLG1 DNAAF1 DNAAF10 DNAAF9 DNAH8 DNAI1 DNAI3 DNAI7 DNAJA1 DNAJA3 DNAJA4 DNAJB1 DNAJB2 DNAJB6 DNAJC10 DNAJC16 DNAJC27 DNAJC30 DNAJC4 DNASE1L1 DND1 DNHD1 DNM1L DOCK10 DOCK3 DOK5 DOK7 DOLPP1 DOP1B DPCD DPH1 DPH6 DPH7 DPP10 DPP6 DPP8 DPY19L3 DPYSL5 DRC2 DRD4 DSCC1 DSN1 DTWD2 DUS2 DUSP3 DYM DYNC1LI1 DYNC2H1 DYNC2LI1 DYNLL1 DZANK1 E2F3 EBP ECHDC2 ECT2L EDC3 EEF1D EEIG2 EFCAB6 EFEMP2 EFNB3 EFS EGF EHMT2 EID2B EIF2AK1 EIF2AK3 EIF2B1 EIF2B4 EIF3G EIF3L EIF4B EIF4ENIF1 EIF5A ELMOD3 ELOVL4 ELP6 EMC9 EMD EMID1 EML3 ENAH ENDOU ENKD1 ENO4 ENOSF1 ENTPD1 ENTPD5 ENTPD7 EP300 EPCAM EPHA5 EPM2A EPX ERBIN ERCC2 ERG28 ERI2 ERICH6 ERMARD ESCO1 ESR1 ESRRB ESYT2 ETFA ETFBKMT EVC2 EXO5 EXOSC2 EXOSC8 EXT1 EZH1 F3 FAAH FAAP100 FADD FADS1 FADS2 FAM13B FAM149A FAM153A FAM161A FAM169A FAM171A2 FAM174B FAM184B FAM186A FAM20A FAM227B FAM241B FAM76A FAM76B FAM81A FANCD2 FANCM FASTKD2 FAXDC2 FBXL12 FBXL16 FBXO32 FBXO4 FBXW10 FDPS FER1L5 FERMT3 FEZ2 FGF17 FGFR2 FGFR3 FHIP1B FHL3 FIGN FILIP1 FILIP1L FIRRM FKBP4 FKBP9 FLVCR1 FLYWCH1 FLYWCH2 FNBP4 FNDC10 FOXP4 FPGS FRAT2 FREM1 FRMD5 FRS3 FTCDNL1 FUCA1 FXR1 FZD6 GAB1 GABRR1 GAGE10 GAL3ST2 GALNT11 GALNT12 GALNT8 GAPVD1 GARNL3 GART GAS2 GATAD2B GATD3 GBA2 GCAT GCDH GEMIN8 GEN1 GGA2 GGCT GGNBP2 GHRL GIGYF2 GIPC1 GK GK5 GLDC GLE1 GLIS3 GLMN GLOD4 GLRB GLUD1 GMCL1 GMPR GNAS GNAZ GNG12 GNPTAB GOLGA1 GOLGA6L4 GOLGA8B GOLGA8M GON4L GOPC GOSR1 GP6 GPANK1 GPATCH1 GPATCH2L GPC2 GPLD1 GPR107 GPR135 GPR155 GPR157 GPR173 GPR39 GPRC5C GPS1 GRAPL GRB10 GRB2 GRIA2 GRIP1 GSAP GSS GSTCD GSTO2 GTF2A1 GTF2B GTF2IRD2 GTF2IRD2B GTF3C1 GTF3C2 GUCD1 GUSB GZMM HABP4 HACL1 HADHA HADHB HDAC6 HDAC9 HDGFL2 HDHD5 HEATR3 HEATR5B HECTD1 HECTD3 HELQ HELZ2 HERC6 HESX1 HEXB HFM1 HGSNAT HHAT HIBADH HIC1 HINFP HIP1R HIPK2 HIRA HLA-DMA HLTF HMCES HMGB1 HMGB3 HMGCR HMGCS1 HMGN3 HMGXB4 HNRNPL HOOK3 HP1BP3 HPCAL1 HPR HRH4 HS3ST3A1 HSD17B14 HSDL1 HSF2BP HSF4 HSP90AA1 HSP90AB1 HSPA1L HSPA4L HSPB1 HSPD1 HSPE1-MOB4 HSPH1 HTATIP2 HYKK IBTK ICA1L ID1 IDH2 IDH3A IFNLR1 IFRD1 IFT122 IFT25 IFT27 IFT38 IFT52 IFT74 IFT88 IL10RB IL16 IL17RC IL17RE IL20RA IL3RA IL4R ILRUN IMMP1L IMMT INF2 ING4 INHA INO80 INPP5A INPP5J INSIG1 INSYN2A INTS10 INTS2 INTS3 INTS6L IQANK1 IQCE IQCH IQCJ-SCHIP1 IQCM IRAK4 IRS2 ISG20L2 ITCH ITGA10 ITGA5 ITGAM ITGB8 ITIH4 ITPA IZUMO4 JAKMIP3 JARID2 JDP2 JMJD1C JMJD4 JMJD6 JUND KANSL1L KANSL2 KANSL3 KATNB1 KCMF1 KCNJ2 KCTD20 KCTD9 KDM1A KDM3B KDM5D KHDC1 KHDC4 KIAA0319L KIF11 KIF1A KIF24 KIF27 KIF7 KLF9 KLHDC10 KLHL13 KLHL2 KLHL22 KLHL23 KLHL27 KLHL28 KLHL29 KLHL4 KLHL5 KLHL7 KMT5C KNOP1 KPNA3 KPNB1 KREMEN1 KYAT3 L2HGDH L3MBTL2 LACTB LANCL1 LANCL2 LAPTM4B LARGE1 LCMT1 LCN12 LCNL1 LDAH LDB1 LDHD LDLRAP1 LEKR1 LETMD1 LFNG LGR5 LIMA1 LIMK1 LIN54 LINC02210-CRHR1 LIPE LMBRD1 LMLN LMTK2 LNX2 LOC102724023 LPGAT1 LPXN LRIG1 LRP11 LRP2 LRR1 LRRC17 LRRC28 LRRC37A2 LRRC37A3 LRRC39 LRRC49 LRRC61 LRRC75B LRRC8A LRRK2 LSM2 LSM6 LSMEM1 LTA4H LTC4S LUC7L LUC7L2 LUC7L3 LURAP1 LUZP1 LVRN LYLDT1 MACROD1 MACROH2A2 MAEL MAFG MAK MALT1 MAMDC4 MAN1B1 MANEAL MANSC1 MAP1LC3B2 MAP3K12 MAP3K15 MAP3K19 MAP3K3 MAP9 MAPK12 MAPKAPK5 MARCHF1 MARCHF2 MARCHF9 MARF1 MATR3 MAU2 MBD4 MBNL2 MCCC2 MCEE MCF2L MCF2L2 MCM3AP MCM4 MCM6 MCM9 MDC1 MDH1B MDM4 MEAK7 MECR MED14 MED6 MED8 MEGF6 MEGF9 MEP1B MESD METAP1D METTL24 MFN2 MFSD8 MGA MGARP MGME1 MIB1 MICA MICU2 MIF4GD MINDY2 MIS12 MKRN1 MKRN3 MKS1 MLF1 MLX MLYCD MMAB MMD2 MMP24 MMP28 MNS1 MOB1B MORN3 MORN4 MOV10 MPDZ MPHOSPH9 MPPE1 MRE11 MRGPRF MRI1 MRNIP MRPL15 MRPL2 MRPL32 MRPL45 MRPS25 MRPS6 MSH3 MSL1 MST1 MT-ATP6 MT-ATP8 MT-ND1 MT-ND2 MT-ND3 MT-ND4 MT-ND4L MT3 MTA1 MTA3 MTCH2 MTERF1 MTF2 MTFMT MTFR1L MTHFD1 MTMR1 MTMR4 MTR MUSK MVD MVK MXD3 MYH15 MYH7B MYL5 MYO15B MYO6 MYO9B MYOT MZF1 N4BP2L1 NAA25 NAA35 NAA40 NAAA NAALADL2 NACAD NAGLU NANOG NANS NAP1L4 NBPF11 NBPF12 NBPF14 NBPF20 NCAM2 NCKAP5L NCOA2 NCOA3 NDE1 NDEL1 NDNF NDRG4 NDUFA5 NDUFAF7 NDUFS3 NEBL NEDD4L NEK8 NEMP1 NEU3 NEURL2 NFASC NFATC2IP NFKBIL1 NGDN NGLY1 NHLRC3 NICOL1 NIPSNAP2 NKAIN1 NKAIN4 NKTR NLRP7 NMD3 NMRAL1 NOL9 NOMO1 NOMO2 NOMO3 NOS1 NOTUM NOXRED1 NPAS2 NPC1L1 NPEPL1 NPIPB11 NPIPB12 NPIPB3 NPNT NQO1 NQO2 NR2C1 NRDE2 NREP NRG4 NRSN2 NSD1 NSDHL NSRP1 NSUN3 NT5C3A NTAQ1 NTNG2 NUCKS1 NUDT19 NUDT5 NUDT7 NUFIP2 NUP133 NUP155 NUP214 NUP37 NUP42 NUP43 NUP54 NUP85 NUP98 NUS1 NUTF2 NVL OARD1 ODAD2 ODAD3 ODAPH ODF2 OGDHL OIP5 OLFML2B OPN3 OR7C1 ORAI3 ORC2 ORMDL1 OS9 OSBP OSBPL5 OSGEP OSTF1 OVCH1 OVOL2 P2RX4 P3H2 P4HA1 PAAF1 PABPN1 PACRGL PACS1 PAFAH1B2 PALB2 PALLD PAMR1 PAN3 PANK1 PAPOLA PAQR4 PAQR6 PARN PARP11 PARP2 PARP6 PARVG PATL2 PATZ1 PBRM1 PCBD2 PCDHB3 PCDHB9 PCDHGA1 PCSK6 PCTP PCYOX1L PCYT2 PDCD2L PDCD6IP PDCL PDE1C PDGFRA PDK4 PDPR PDS5A PDS5B PDXDC1 PDZD8 PEA15 PELP1 PEX11B PEX11G PEX5 PFDN1 PGAM5 PGF PHF12 PHF7 PHKG1 PHLDB3 PIAS2 PIBF1 PIEZO2 PIGB PIGG PIGL PIGU PIGX PIGZ PIH1D1 PIK3AP1 PIK3CB PILRB PINLYP PIPOX PITRM1 PJVK PKIB PLA2G15 PLAGL1 PLCD4 PLCG2 PLEKHB1 PLEKHF2 PLOD1 PLOD3 PLXNA1 PMEPA1 PMFBP1 PMPCB PNCK PNLDC1 PNMA3 PNN PNPLA1 PNPLA3 POFUT2 POGZ POLA2 POLB POLG2 POLL POLR1E POLR2A POLR3E POM121 POM121C POMT1 POMZP3 PON1 POP1 POU2F1 PPIE PPIG PPIH PPIL2 PPIL3 PPP1R13B PPP1R1B PPP1R2 PPP1R21 PPP1R26 PPP1R35 PPP6C PRCC PRDM10 PRICKLE2 PRIMPOL PRKAA1 PRKCI PRKD1 PRKRIP1 PRMT7 PRMT9 PROCA1 PROCR PRPF38B PRPSAP2 PRRX1 PRSS23 PRTFDC1 PRXL2A PSMA3 PSMA5 PSMC1 PSMD13 PSMD5 PSMG1 PTDSS1 PTGES2 PTGES3 PTK7 PTOV1 PTPDC1 PTPN13 PTPRE PTPRG PTPRK PTS PUM1 PWWP2B PXMP4 PYCR3 PYM1 QRICH2 QTRT1 RAB23 RAB2B RAB34 RAB5A RAB6A RABEP1 RABEPK RABGEF1 RABL2B RAD9B RAMP1 RANGAP1 RAPGEFL1 RAPH1 RASEF RASGEF1A RASGEF1B RASL10A RASSF3 RASSF4 RBKS RBL2 RBM25 RBM3 RBM39 RBM4 RBMS2 RBMX2 RBSN RCBTB1 RCC1L RCL1 RCN2 RCOR1 RCOR3 RDH11 RDH13 RECK RECQL4 REPS1 REV1 RFLNA RFWD3 RFX2 RGMA RGMB RGS22 RHBDL2 RHOT2 RIC3 RILP RIMKLA RINT1 RIOK3 RIPK1 RLBP1 RMC1 RMI1 RMND5A RMND5B RMP64 RNF111 RNF112 RNF115 RNF121 RNF125 RNF135 RNF138 RNF149 RNF168 RNF170 RNF212B RNF214 RNF34 RNF38 RNF43 RNMT RNPEP RNPS1 ROBO3 RP1 RP2 RPL18A RPL27 RPL3 RPL34 RPL38 RPL7L1 RPLP1 RPRD1B RPRD2 RPS18 RPS27 RPS5 RPS6KB1 RRH RRM1 RSPH14 RSRP1 RTCA RTF1 RTN1 RUFY1 RXYLT1 S100PBP S1PR3 SAMD10 SAMD4A SAMM50 SAMTOR SANBR SAP130 SAP30L SARM1 SAT2 SAXO1 SCAP SCART1 SCML1 SCN11A SCPEP1 SDC4 SEC11A SEC14L4 SEC23A SEC31B SEC63 SECISBP2 SEH1L SELENOF SELENOI SELENOW SEM1 SEMA3B SEMA4A SEMA4C SENP2 SENP6 SEPSECS SEPTIN4 SERPINE3 SERPINF2 SESN3 SETDB1 SF1 SFXN2 SFXN4 SGF29 SGSM2 SGTB SH2B1 SH3BGR SH3BP2 SH3KBP1 SH3PXD2A SH3PXD2B SH3TC2 SHANK2 SHISA6 SHLD2 SIAE SIDT2 SIK3 SIN3A SIRT1 SIRT2 SIRT5 SIX4 SKIDA1 SLC12A1 SLC12A3 SLC14A2 SLC16A3 SLC20A1 SLC22A4 SLC24A1 SLC25A14 SLC25A15 SLC25A21 SLC25A26 SLC25A33 SLC25A36 SLC25A46 SLC26A3 SLC27A3 SLC27A6 SLC2A4RG SLC2A5 SLC2A9 SLC30A5 SLC31A1 SLC35D4 SLC35H1 SLC46A3 SLC49A4 SLC4A8 SLC4A9 SLC51A SLC5A9 SLC67A1 SLC6A16 SLC71A1 SLC71A2 SLC7A1 SLC7A11 SLC7A2 SLC7A5 SLC7A6 SLC9A3 SLC9A5 SLC9A8 SLC9A9 SLC9B1 SLCO1C1 SLF2 SLTM SMAD1 SMARCD2 SMG9 SMIM10L2B SMIM14 SMIM19 SMIM30 SMIM8 SMN1 SMURF2 SMYD2 SMYD4 SNIP1 SNORC SNRK SNRNP35 SNRNP40 SNRPA1 SNRPN SNX21 SNX3 SNX31 SNX4 SOCS7 SOD1 SOS1 SOS2 SOX12 SP1 SP140 SPACA9 SPAG7 SPAG8 SPAG9 SPART SPAST SPATA1 SPATA24 SPATA6 SPATA7 SPATC1L SPDYE16 SPDYE2 SPDYE3 SPDYE5 SPESP1 SPG11 SPG21 SPG7 SPI1 SPICE1 SPMIP2 SPON2 SPOP SPPL2B SPSB3 SPTLC1 SQSTM1 SREBF1 SREBF2 SRGAP1 SRP54 SRRM1 SRSF11 SRSF2 SSPN ST13 ST18 STAG3 STARD13 STARD9 STAT2 STEEP1 STIP1 STK11IP STK31 STK32C STRBP STT3A STX1A SUCLA2 SUCO SUGT1 SULT1A1 SULT1A2 SUMF2 SUN1 SUPT5H SUPT6H SUPV3L1 SYCE2 SYNCRIP SYNDIG1L SYNM SYNPO2L SYP SZRD1 TADA2A TAF1 TAF11 TAF5 TAMM41 TANGO2 TARBP1 TATDN3 TBC1D19 TBC1D4 TBP TCEA3 TCEAL9 TCF7 TCTN2 TCTN3 TDRD3 TEKTIP1 TELO2 TENT2 TENT5A TERB1 TERF1 TERF2IP TET1 TEX10 TEX36 TEX9 TFAP2E TFB1M TFB2M TFRC TGFB1 THAP6 THBS3 THG1L THNSL1 THRAP3 THSD4 THUMPD1 TIAM2 TIGD1 TIMM23 TIMP3 TIRAP TKT TLR5 TM2D1 TM7SF2 TM7SF3 TMC2 TMEM107 TMEM128 TMEM132B TMEM134 TMEM138 TMEM143 TMEM156 TMEM164 TMEM168 TMEM17 TMEM175 TMEM191C TMEM192 TMEM220 TMEM231 TMEM266 TMEM41B TMEM53 TMEM59 TMEM67 TMEM87A TMEM87B TMEM94 TMEM9B TMIE TMTC1 TMTC4 TMUB2 TMX3 TMX4 TNFRSF12A TNFRSF14 TOB2 TOGARAM2 TOM1L1 TOP3A TOP6BL TOX3 TOX4 TP53I11 TP53INP2 TPM1 TPPP TPT1 TRAF4 TRAFD1 TRAM1L1 TRAPPC13 TRAPPC6A TRAPPC6B TRIB2 TRIM33 TRIM37 TRIM41 TRIM45 TRIM62 TRIM66 TRIP4 TRMT10B TRMT9B TRMU TRNT1 TRPC1 TRPC4AP TSC1 TSC2 TSHZ1 TSNAXIP1 TSPOAP1 TSPYL4 TTC12 TTC23L TTC32 TTF1 TTI2 TTL TTLL3 TTLL5 TTLL6 TUBGCP5 TXNDC11 TXNDC15 TXNDC16 TXNIP TXNRD3 TYW1 TYW1B UAP1L1 UBA7 UBAP2 UBE2D3 UBE2G1 UBE2Q2 UBIAD1 UBL5 UBN1 UBP1 UBR7 UBXN11 UBXN4 UEVLD UFL1 UMPS UNC13B UNC45A UNC80 UNG UPF3B UPK2 URB2 URI1 USF1 USO1 USP11 USP14 USP28 USP3 USP39 USP42 USP50 USP54 USP8 UTP18 UTP23 UVSSA VANGL2 VAPB VAX2 VCF1 VDAC3 VIRMA VKORC1L1 VPS26A VPS35 VPS37B VPS39 VPS4A VPS52 VSIG10 VSX1 VWA3A VWCE WARS2 WASHC1 WASHC2C WASHC3 WBP1L WBP2NL WDFY2 WDHD1 WDR11 WDR20 WDR31 WDR37 WDR54 WDR70 WDR88 WDR90 WDR93 WDTC1 WFDC3 WHRN WSB1 WSCD2 XG XKRX XPA XRCC3 XRCC6 YES1 YJEFN3 YJU2B YME1L1 ZBTB24 ZBTB48 ZC2HC1A ZC3H6 ZC3H8 ZC3HC1 ZCCHC17 ZCWPW1 ZDHHC14 ZEB2 ZFAND3 ZFP37 ZFP64 ZFP69 ZFTA ZFYVE16 ZKSCAN1 ZMAT1 ZMIZ2 ZNF101 ZNF136 ZNF14 ZNF140 ZNF141 ZNF157 ZNF19 ZNF2 ZNF211 ZNF213 ZNF214 ZNF233 ZNF248 ZNF25 ZNF280D ZNF287 ZNF311 ZNF322 ZNF324B ZNF350 ZNF365 ZNF383 ZNF395 ZNF396 ZNF404 ZNF418 ZNF426 ZNF430 ZNF44 ZNF449 ZNF45 ZNF469 ZNF48 ZNF487 ZNF491 ZNF496 ZNF497 ZNF516 ZNF518A ZNF540 ZNF554 ZNF563 ZNF566 ZNF57 ZNF609 ZNF611 ZNF619 ZNF620 ZNF621 ZNF668 ZNF682 ZNF684 ZNF7 ZNF706 ZNF707 ZNF711 ZNF714 ZNF726 ZNF730 ZNF738 ZNF749 ZNF75A ZNF763 ZNF77 ZNF775 ZNF780A ZNF79 ZNF814 ZNF821 ZNF823 ZNF85 ZNF865 ZNF883 ZNF90 ZNFX1 ZNG1E ZNHIT3 ZNRF1 ZRANB3 ZRSR2 ZSCAN1 ZSCAN5A ZSWIM7 ZYG11B ZZEF1

Column: 41467_2023_37437_MOESM13_ESM.xlsx-e_Astrocytes_APOE-Unnamed_0; 41467_2023_37437_MOESM13_ESM.xlsx-e_Astrocytes_APOE-gene
Caption: each cell type. Conversely, TREM2 samples have more overexpressed than underexpressed genes (Supplementary Datasets **10**)  Supplementary Dataset 10
Genes (202): AADAT ACACB ACOT4 ACTR8 AGPAT1 AHNAK2 AKAP17A ANAPC15 ANKRD52 ANO6 APOBEC2 APOC1 ARHGAP26 ARL16 B2M B4GALT3 BAHCC1 BOD1 BOLA1 C11orf71 C1GALT1C1 C1QL2 C21orf58 C6orf120 CD151 CD276 CD302 CDPF1 CHRNA4 CKAP4 CLASP1 COA3 CPEB3 CRIP3 CTSB CXCL16 DDAH2 DDOST DHRS1 DORIP1 DPM2 DPM3 DPP7 EDNRA EFEMP2 ELK3 EMILIN1 EMP3 EVA1B FABP5 FAM3C FAM50B FAM89B FBXL15 FBXL20 FSTL3 FUCA2 GBP2 GCK GPAA1 GPR146 GPR75-ASB3 GTF3C4 HIF3A HLA-B HLA-C HMGA1 HSPA13 HSPA5 IFIT5 IKBKG ISCU ISOC2 JAGN1 JTB KCNC4 KDELR1 KIAA1586 KLHDC8B LRRC75B LSM3 LSM5 MAGEH1 MANF MAP1S MED19 METTL13 MGST1 MLF2 MRPL43 MRPL50 MRPL55 MRPS28 MSRB1 NAT14 NCBP2AS2 NECTIN1 NEDD9 NR2F2 OPRM1 ORAI3 P4HTM PAXX PBDC1 PDCD2 PDPN PEMT PHF5A PIAS1 PIGO PLPPR2 PNMA1 POLR2G PP2D1 PPP1CA PQBP1 PRRT3 PRSS23 PTBP1 PTTG1IP RAB5IF RAPGEF5 RDH14 REDIC1 RER1 RHOC RIOX2 RNF126 RPL10 RPL10A RPS6KL1 RTN3 S100A2 SAP18 SAYSD1 SDHAF1 SEC14L1 SELENOK SELENOM SFT2D3 SGSM3 SHISA9 SIGIRR SIGMAR1 SLC25A18 SLC25A6 SLC35A1 SLC35C1 SLC39A1 SLC39A7 SLC66A1 SNAPIN SNRNP25 SNRPB SPAG7 SPCS3 SRI SSNA1 SSR3 ST6GALNAC4 ST8SIA1 SURF4 SYVN1 TADA3 TAGLN2 TCEAL8 TCF7 TEPSIN TFDP2 THEM6 THTPA TMBIM6 TMED10 TMED2 TMED9 TMEM101 TMEM115 TMEM121 TMEM126B TMEM134 TMEM150A TMEM18 TMEM208 TMEM259 TMEM54 TNFRSF12A TP53I3 TPGS1 TRMT10C TUBB2B UBXN11 UNC119B UQCC4 USB1 VIM WRAP53 ZBTB24 ZDHHC18 ZNF408 ZNF454 ZNF513 ZNF746

Column: 41467_2023_37437_MOESM13_ESM.xlsx-f_Microglia_sADvsCO-Unnamed_0; 41467_2023_37437_MOESM13_ESM.xlsx-f_Microglia_sADvsCO-gene; 41467_2023_37437_MOESM16_ESM.xlsx-d_sADvsCO_geneOverlaps-Mic
Caption: each cell type. Conversely, TREM2 samples have more overexpressed than underexpressed genes (Supplementary Datasets **10**)  Supplementary Dataset 10
Genes (5): AHI1 FARP1 FLT1 IL15 PTPRG

Column: 41467_2023_37437_MOESM13_ESM.xlsx-g_Microglia_TREM2vsCO-Unnamed_0; 41467_2023_37437_MOESM13_ESM.xlsx-g_Microglia_TREM2vsCO-gene
Caption: each cell type. Conversely, TREM2 samples have more overexpressed than underexpressed genes (Supplementary Datasets **10**)  Supplementary Dataset 10
Genes (21): AGGF1 ALG11 ATP5MK B4GALNT3 CLDN12 EIF3G FLT1 GPR108 MYRFL PTPRG RAC1 RASGEF1B RAVER2 RPL3 RPS18 RPS27 SLC26A3 SLC41A1 TAFA2 ZFC3H1 ZNF649

Column: 41467_2023_37437_MOESM13_ESM.xlsx-h_Microglia_ADADvsCO-Unnamed_0; 41467_2023_37437_MOESM13_ESM.xlsx-h_Microglia_ADADvsCO-gene
Caption: each cell type. Conversely, TREM2 samples have more overexpressed than underexpressed genes (Supplementary Datasets **10**)  Supplementary Dataset 10
Genes (798): ABCA7 ABHD12 ABHD13 ACP6 ACSM5 ACSS1 ACTN1 ADA2 ADAMTS17 ADAMTS19 ADAP2 ADARB1 ADCY10 ADGB ADGRA2 ADGRE5 ADHFE1 ADPRM AEBP1 AEBP2 AGO4 AHSA1 AIFM2 AK3 AKAP8L AKR1A1 ALCAM ALDH1A2 ALKBH2 AMMECR1 ANAPC16 ANKDD1B ANKH ANKMY2 ANKRD17 ANP32A ANTXR1 ANXA4 AOAH AP1B1 AP1G2 AP1S1 AR ARAP3 ARHGAP10 ARHGAP12 ARHGAP4 ARID3A ARL14EP ARL5C ARMH3 ARPC3 ARSG ASB16 ASMTL ATG12 ATOH8 ATP5ME ATP6V1D ATP8B1 ATPSCKMT ATXN3 AUP1 B3GALT4 B4GALT1 BAG2 BAG3 BANF1 BANP BAZ2B BBS9 BBX BEAN1 BIN2 BLTP1 BRPF3 BTBD7 BTF3L4 BTN3A1 C12orf76 C13orf46 C16orf86 C17orf67 C1RL C2orf69 C8orf88 CACYBP CALCOCO1 CALCOCO2 CALM2 CAPZB CBR3 CCDC117 CCDC126 CCDC13 CCDC186 CCDC30 CCDC59 CCDC62 CCDC85B CCDC88A CCM2 CCNB3 CCNG2 CCNL1 CCT3 CCT5 CCT8 CD4 CD9 CD99L2 CDC42EP4 CDC42SE1 CDC42SE2 CDH23 CDK17 CDK18 CDK2AP2 CDK6 CDKL1 CEBPG CEL CEP120 CEP290 CERS6 CFAP161 CFAP74 CHGB CHIT1 CHORDC1 CHST1 CHST15 CHSY3 CIRBP CKS2 CLASP1 CLDN12 CLDN4 CLDN9 CLIC5 CLK1 CLOCK CMTM4 CMYA5 CNIH2 CNN3 COL21A1 COL27A1 COQ4 COQ5 CORIN CPEB2 CRELD1 CRLF1 CRLF3 CROCC CRYZ CSF2RA CSF3R CSTPP1 CTIF CTNND1 CXCL13 CXXC5 CYB561 CYP19A1 CYP27A1 CYP2S1 CYP3A5 CYTH4 DAP3 DBF4 DCPS DCTN4 DDB2 DEDD2 DEGS2 DEK DENND4A DENND6A DEPTOR DGKE DGKH DHFR DHODH DHTKD1 DHX57 DMTF1 DNAH17 DNAJA1 DNAJA4 DNAJB1 DNAJB2 DNAJB6 DOC2A DOCK3 DPH6 DPP4 DTNB DUOX1 DUSP10 DYM EAF2 EBP EEF1D EFCAB7 EIF3G EIF4G2 ELF1 ELMO2 ELOVL5 EMID1 ENTPD1 EPS15 ETS2 EXOC8 F11R FAM107B FAM13B FAM168A FAM177B FAM20C FARP1 FBXL18 FBXO30 FCHSD1 FEM1B FEM1C FGF17 FGFR1 FHDC1 FIRRM FKBP4 FLNA FLT1 FLVCR1 FNBP4 FNDC3B FOXN3 FOXP4 FRMD3 FUS FUT8 FXR1 GABRD GAD1 GALNT1 GAPVD1 GAS2 GCNA GGT7 GIMAP2 GIMAP7 GKAP1 GLIPR1L1 GLS2 GMFG GNG5 GNGT1 GOLGA3 GOLIM4 GPR132 GPR153 GPR85 GRAPL GRB10 GRB2 GRID2IP GSTA4 GTF2IRD2 GXYLT2 H4C5 H4C8 HACD2 HAVCR2 HEATR5B HECTD1 HFE HGSNAT HNMT HNRNPA2B1 HNRNPU HP1BP3 HRH4 HSD17B1 HSD17B4 HSP90AA1 HSP90AB1 HSPA1B HSPA4 HSPA8 HSPB1 HSPH1 IGF1 IGF2BP3 IGSF21 IKZF3 IL18 IL27RA INF2 INO80D INPP5A INSYN2B INTS10 INTS7 IQCH IQCJ-SCHIP1 IQUB IRS1 ITGA9 ITGB1 ITPA ITPK1 ITPRID2 IWS1 JOSD2 KATNAL2 KCNIP2 KCNQ3 KCTD5 KDM8 KLF8 KLHDC1 KLHL17 KLHL9 KLRD1 LCORL LCP1 LDAF1 LEMD3 LEPR LETMD1 LGALS1 LGALS3 LIN7C LIPE LONRF3 LPL LRMDA LRRC17 LRRC69 LRTM3 LSMEM1 LST1 LTC4S LUC7L2 LVRN LYN MACROD1 MAGEF1 MAGI3 MAN2B1 MAP3K4 MAP4K1 MAP4K3 MAPK13 MAPRE3 MARCHF2 MARCHF3 MAX MBD5 MBNL2 MCC MCF2L2 METTL21A METTL27 METTL4 MFAP3L MFSD2A MGME1 MIB1 MICB MIF4GD MILR1 MITD1 MITF MKNK1 MLXIP MMP24 MNDA MOB2 MOCS2 MORC3 MPHOSPH8 MRO MROH6 MRPL27 MRPS5 MRPS6 MSANTD4 MSH4 MSI2 MSN MT-ATP8 MT-ND4L MTCL2 MTFMT MTPN MTSS1 MTUS1 MVB12B MXI1 MYH11 MYH7B MYH9 MYO1E MYOM1 MYRFL N4BP1 NAA16 NAA50 NAALADL2 NAB2 NACC2 NAGLU NAIP NBDY NBPF1 NCKAP1L NCOA2 NCOA7 NDUFA3 NDUFAF6 NDUFB1 NDUFB2 NEDD4L NEK1 NEK10 NEXMIF NFATC1 NFATC2IP NFYA NHLRC3 NIBAN2 NINL NIPBL NLK NLRX1 NOL7 NPC1 NPEPL1 NQO2 NR6A1 NSUN5 NT5C NUCKS1 NUDT14 NUDT17 NUFIP2 OARD1 ORC6 OSBPL8 OSCP1 OSGEP OSGIN2 OTUD6B OXSR1 P2RX4 P2RX7 P4HA2 PAAF1 PAPOLA PAQR7 PARN PARVG PBRM1 PCBD1 PCED1A PCF11 PCLO PCMTD2 PCNT PDE4DIP PDLIM5 PDLIM7 PDS5B PEX13 PGAM5 PGCKA1 PHACTR2 PHF1 PHF10 PHKG1 PHTF2 PIGL PIGX PIK3CA PIK3CD PIPOX PKD1L3 PKDCC PLA2G15 PLAT PLCB2 PLEKHA5 PLEKHA6 PLGLB1 PLIN2 PLOD1 PLOD3 PLXNA1 PMPCB PNISR PNLDC1 PNPLA6 PNRC2 POGZ POLR1C POLR1G POMC PPARA PPARG PPID PPIL3 PPM1L PPP1R14C PPP1R15A PPP1R3F PPP3CC PPP6R2 PRDM11 PRDX6 PRKCA PRKCQ PROCR PRP4K PRRC2B PSMC1 PSME1 PSPN PTAR1 PTGER4 PTMS PTOV1 PTPRB PTPRG PTS PUM1 PURB PXDC1 QPRT QRICH2 R3HDM2 RAB11A RAB3IP RAC1 RALGAPA2 RANBP6 RANGAP1 RAP1GAP2 RAPGEF4 RASGEF1B RASL10A RBM4 RCN3 RELA RGCC RGL3 RGS4 RHBDF2 RHBDL2 RNF111 RNF170 RNF19A RNF34 RNPEP RPL13A RPL27 RPL3 RPL34 RPL37A RPLP1 RPS18 RPS6KA1 RRAGB RSRC2 RSRP1 RXRA RYBP S100PBP SAFB2 SAMD1 SAMD4A SAMHD1 SAMTOR SASH1 SCAF11 SCARB2 SECISBP2 SEM1 SEMA4C SERPINF2 SFXN2 SH3BGRL3 SH3GLB1 SHLD1 SHOC2 SIKE1 SINHCAF SIRT7 SKA2 SKAP2 SKIC3 SLC11A2 SLC17A9 SLC22A14 SLC25A12 SLC25A45 SLC25A53 SLC26A3 SLC2A5 SLC35F5 SLC35G2 SLC38A2 SLC38A9 SLC41A1 SLC43A2 SLC49A4 SLC4A8 SLC51A SLC5A9 SLC6A16 SLC7A11 SLC7A6 SLFNL1 SLIT1 SMAD1 SMC6 SMIM19 SMIM35 SMURF1 SNRNP48 SNTB1 SNX16 SNX29 SNX3 SNX30 SNX31 SOCS4 SPART SPDYE3 SPDYE5 SPECC1L SPEF2 SPG7 SPINDOC SPOPL SPR SPTBN5 SQSTM1 SRD5A3 SRGAP2 SRGAP2B SRGAP2C SRGAP3 SRSF11 ST13 STARD13 STING1 STIP1 STK40 STOML1 STPG2 STPG4 STXBP3 STXBP5 SUCLA2 SUGT1 SULT4A1 SUMF2 SUPT7L SYCP2 TAF15 TANGO2 TARBP1 TARDBP TARS3 TATDN3 TBC1D5 TBC1D9 TBCK TBKBP1 TCEAL1 TCEAL9 TCP1 TDRD6 TERF2IP TES TFCP2 THNSL1 TIAM1 TIPE3 TK2 TLN1 TM7SF3 TMED5 TMEM117 TMEM131 TMEM163 TMEM169 TMEM39B TMEM81 TOB2 TOM1L1 TOP6BL TOPORS TPR TRA2B TRAFD1 TRAK1 TRANK1 TRIO TRPM7 TSHZ3 TTC28 TTC3 TTC33 TULP3 TUT7 TVP23A TWIST2 UBA1 UBAP1L UBE2D1 UBE2D4 UFD1 ULK2 UMAD1 UNC13B UNC93B1 UPF1 USF3 USP21 USP39 USP47 USPL1 UTP23 VAMP3 VARS2 VEZF1 VIM VPS13B VPS13C VPS26B VPS51 VSIG10 VSIR WDFY2 WDR6 WDR64 WHRN WIPF3 WSB1 WWOX WWTR1 XPO1 XYLT1 ZBTB1 ZBTB2 ZBTB40 ZBTB48 ZC3H11B ZC3H12A ZC3H12D ZC3H13 ZC4H2 ZCWPW1 ZDHHC18 ZDHHC19 ZEB1 ZFAT ZFC3H1 ZFHX2 ZFP69B ZFYVE28 ZHX2 ZKSCAN8 ZNF362 ZNF366 ZNF471 ZNF518B ZNF554 ZNF579 ZNF608 ZNF609 ZNF638 ZNF652 ZNF684 ZNF7 ZNF706 ZNF76 ZNF77 ZNF776 ZNF800 ZNF821 ZNRF2 ZRANB1 ZYX
